Paper: PMC4450068
Gene lists read by software from the paper's tables and supplementary files (Rummagene). Names were converted to human gene symbols, whatever the organism studied; row order is not kept.

Column: ppat.1004643.s001.docx-0-Table_S1_-_Genes_significantly_up-_or_down-regulated_in_pDCs_after_4h_of_stimulation_with_A_fumigatus_hyphae
Caption: regulated genes (179 up-regulated and 71 down-regulated) after 4 hr of pDC-Aspergillus hyphae interaction (**S1 Table**)  Genes significantly up- or down-regulated in pDCs after 4 hr of stimulation with A. fumigatus hyphae.Human pDCs were left unstimulated or stimulated with A. fumigatus hyphae for 2 hr (Asp 2h), A. fumigatus hyphae for 4 hr (Asp 4h), or with CpG for 4 hr and then analyzed for gene expression by microarray as in Methods. The complete set of 250 genes that had significant changes in the Asp 4h group is shown along with the other stimulated groups. Data are expressed as fold change compared to unstimulated pDCs and represent the mean among three donors, (except for CpG group where the data represent the mean between two donors). Significant (P<0.05) changes are shown in bold. Note that some genes are also included in Tables 1–4.(DOCX)  Click here for additional data file
Genes (134): ETS2, TBC1D13, CLEC12A, DHRS9, DNAJC6, CCR7, CPVL, STAT4, ACOD1, AREG, CXCL10, SIPA1L1, NPM1, EDN1, TMCC3, LAMP3, TAP2, IL2RA, CCL20, ZER1, TARP, EEPD1, PIGA, KCTD12, RGL1, SLC7A11, CMSS1, SLAMF6, HINT1, SULT1B1, FCRL3, STAT2, SAMD9L, DIPK1A, GPR180, RTCB, IL13, SGMS2, BST1, SHFL, PLBD1, PAG1, TAP1, MORN3, MASTL, C5AR1, EIF3F, MX1, ARF3, CHMP1B, SDK2, PELI1, VCAN, IFIT5, PNPT1, RSAD2, MMP10, NAAA, MYADM, SCYL3, NCS1, SMPDL3A, NARS1, IKZF2, TXN, IFI16, PHLDA1, CD180, ANTXR2, HESX1, STAP1, EBF1, ATP2B1, PHGDH, C19orf38, CD274, NOCT, SIDT1, KSR1, LIPN, CANX, IGFBP4, HERC5, COPZ1, ARHGEF3, HAPLN3, KRT23, STAMBPL1, CFL1, B4GALT1, ABCB10, AIF1, NBEAL1, MAFB, GUK1, SLC38A5, CEBPB, RGCC, ZNF584, PDGFRL, TSPAN33, TRMT5, TRAFD1, MAPK6, CMPK2, EREG, NFATC2, MLLT11, JMY, NEIL1, CLEC2D, ILF2, CD200, FAM117B, PARP12, PRPF8, CXCL3, RUNX3, HSH2D, TSPO, EPSTI1, SPATS2L, F5, RRP12, TRANK1, BCL2L1, HERC6, TNFSF14, C4orf46, OTUD1, ASPHD2, SEC61B, NFAT5, ANKRD28

Column: ppat.1004643.pdf-0-Gene_Symbol
Genes (22): IL2RA, IL6ST, CXCL9, IL18RAP, CCR7, CCL20, CD180, TNFSF10, CCL22, TLR7, STAT4, CLEC12A, STAT2, CLEC2D, TNFSF4, CXCL3, CXCL10, MAPKAPK3, IL13, STAT1, CLEC4C, C5AR1

Column: ppat.1004643.pdf-1-Table_1_Continued
Genes (17): SCYL3, TAP1, SEC61B, CDH1, TAP2, FSCN1, B4GALT1, VCAN, LAMP3, PEAK1, SDK2, VAV2, FMNL3, STAP1, HAPLN3, SLC7A11, VAV3
